Paper: PMC11925600
Gene lists read by software from the paper's tables and supplementary files (Rummagene). Names were converted to human gene symbols, whatever the organism studied; row order is not kept.

Column: CTM2-15-e70077-s001.docx-3-HCT15
Genes (34): CSF1 SEMA6C BMP4 ETS1 STK39 HYAL1 GATA2 PLK2 IGFBP5 PTAFR FGF9 NR4A3 GPER1 SOX9 SEMA3B HDAC7 NRP1 SEMA6B NRP2 GLIPR2 SEMA4C FGF18 ITGA3 ITGA2B AKT3 ANXA1 BMPR2 F2RL1 SEMA3A PTP4A1 SCARB1 MYO1C LGR6 PDGFC
